Paper: PMC9357221 (part 1 of 2)
Gene lists read by software from the paper's tables and supplementary files (Rummagene). Names were converted to human gene symbols, whatever the organism studied; row order is not kept.

Column: IMCB-100-562-s009.xlsx-H3K4me3_Differentially_Bound-Unnamed_17
Caption: We have previously demonstrated that monocytes gained promoter‐site H**3**  Click here for additional data file
Genes (2414): RNF223, NCR2, ERCC8, HLA-DQB1, UBASH3B, CD248, PCLAF, TLR5, ODAD1, HTR1F, MXI1, JDP2, TESMIN, LBHD1, AMER3, CBX7, UBP1, RASA3, ANKRD44, THBD, ZNF695, CXCL2, RPL29, NDRG2, SMU1, CA4, TMEM97, DYNC1I1, FAR1, ZNF320, TOMM20L, MEI1, IRF2BP1, CHID1, UTP14A, PIN1, SAP25, POMC, ME3, SH3GL3, ZNF536, SLC22A16, IFITM1, RIMBP2, ARMC1, CXCL1, ENTPD5, MARCHF8, ELAVL4, JPH1, ATXN7L2, ARFGAP2, STX1B, APCDD1, BIRC5, ENTREP3, GBP2, AP3M2, CDCA7L, BCL11B, LZTS1, PRELID2, ADA, HESX1, TNFRSF1B, ZNF496, LDB2, IFNGR2, HLA-C, OR6S1, LRRC41, SAG, ROR1, PMM1, SOX8, ABT1, C1GALT1, ADAMTS3, DGCR2, ATG9B, IL15RA, ZNF93, ZBTB7B, MAP3K21, ADGRL2, CPXM1, SORBS3, INPP1, MID2, C2CD4A, ATOH1, ETV3, PLCL1, STAT2, CIART, COL4A1, CMTM2, ISG20, MGLL, DMKN, AP5Z1, CREB3L1, RAB3C, POU3F2, NQO2, ZNF233, NTNG2, BEX3, SCARF1, HLA-DPB1, MBD5, NLGN1, STK4, C3orf52, SYT2, RHBDF2, UBE2D2, MED15, SVIL, SLCO5A1, COTL1, CBX4, GRB7, TRNP1, AMN, MTARC2, ZNF493, IL21R, DLX2, ANKRD7, ALS2CL, ZNF613, LRRC8A, DDX18, MSTO1, ETV5, PSMB7, GOLGA3, BOK, TBK1, SAE1, CFTR, NETO1, ZNF501, ZNF831, PRSS55, MCOLN1, INPP4B, FBXL16, C16orf78, PRR5L, ABCA3, RUVBL1, MEGF9, ICAM5, BST2, TP53I3, SLC25A1, ZNF567, MRPS23, VEGFC, EPB41L3, JADE3, SLC7A9, ZNF35, SIMC1, MMP28, PTPN14, ZNF546, OSBPL1A, IST1, KLHL29, NTSR1, ATP7A, ATR, TNFRSF12A, CPT1C, CDKN1C, TRIM27, MEF2C, DACH2, PAPOLA, CHRNB3, CLPTM1L, PLEKHA6, ARHGAP23, HRH2, NLRP14, GRB10, SLC25A12, MEF2A, CRISPLD1, FAM162B, AIP, ZFP37, ZNF473, DOCK9, BTN2A2, FHIT, NIPSNAP2, ZBP1, INSIG2, PRPH, ASPM, UHRF1, PALLD, SLFN5, BAZ2B, SNX29, TESK1, EGFLAM, EGFL7, ITSN1, CCR7, CNN3, PEAK3, SCOC, WDR31, DLX5, CCDC186, SASH1, BLM, KCTD16, GUCY1A2, GLI3, RIN3, HHIP, DLC1, KCNF1, NREP, LGR6, COBLL1, BRCA2, DHX37, MRAS, PBK, BCAN, KLHL14, TMEM184B, HOXC4, PID1, MSN, RAET1L, PEG10, PDGFB, PTGS1, GXYLT1, CALY, SV2B, POU4F1, RNF130, TAF1B, CD2, KNL1, PITX2, ZHX2, ANGPTL6, FTCDNL1, SYNJ2, USP35, TMEM200A, PON2, COLGALT1, C1orf115, ZNF711, ADM, ALPP, CARD19, EMX2, CYP2A6, HELQ, TSKU, LRP1B, REC8, LGR4, FNDC10, TFAP2E, RNF225, LRP8, UNC45B, RUBCNL, CBFA2T3, SERPINB6, MTIF3, UNC5C, ZFP36L2, B4GALNT1, CD101, SH2D2A, SERPINF1, JARID2, NFKBIA, CAPN3, DHTKD1, TSPAN9, MEAF6, MCTP1, LIMCH1, PIGV, AOAH, ZYG11B, PDLIM3, COMMD5, BRD1, SMC4, ATP5IF1, IDH2, NRAS, ANGPTL2, DHH, EPHA4, STK32B, CATSPERD, EDAR, SERTAD4, LRRC43, ATP5F1D, NUP35, PAX7, GAB1, NXPH4, LBH, RXRA, ZNF415, PDLIM1, BMP8B, TRMT10B, COL4A5, RAB11FIP1, SPHK2, DNAJB6, NEUROG3, ACOXL, MEX3D, FAM178B, FGF19, ZNF609, FBXW7, CGNL1, COL6A2, TSLIG3C, NGDN, ZFR2, ACSM6, POU3F4, TCAF1, GJC2, OR4D9, CYBRD1, ATF3, CDKN2B, PLA2G2F, CLEC2D, DAPK1, CLDN23, SLC7A8, TRIM43B, IRX1, PDGFC, IL16, SDF2L1, MOXD1, CCT8L2, BCAR3, ARHGAP24, SH2B3, ATP5PO, NRROS, USP4, TNFRSF10B, TTC28, RAB4A, SLC16A8, HLA-DRB1, DOCK1, SEC14L5, HPD, HS6ST1, ZNF287, POTEH, PRTG, CPLANE2, LIME1, MAFA, NR2F2, CCNA1, NTF3, OR1D5, TMEM150C, EHHADH, BCAT1, MBP, EREG, SERP2, WDR74, CACNA2D1, HAPLN1, EFHC1, ZNF263, TOX, NUCB2, SAP30, SF1, CHD4, SCD, PARVB, ICE2, FANCI, CXCL6, LRRN3, CA8, ITGB8, VAPA, FBN1, SWAP70, KLF5, PLPP3, TMEM26, DDAH1, AURKB, PSD2, C1QTNF1, TUBB3, TRIM69, ADGRB1, PRLHR, PLD1, TMEM140, CYCS, CD93, PPIF, DAGLB, RIPPLY2, SPRED2, EFNB2, USP20, MTHFD1L, LCP1, RPP25, PVR, ZNF260, PCDH10, C19orf73, ALX4, DIP2C, AGBL4, PABPC4L, GGA1, PLCB4, KHDRBS2, SURF4, TRIO, CCDC158, ADAMTSL1, SHCBP1, PLXNC1, COX14, UBE2Z, TJP3, STAG3, AMOTL1, CDCA7, RASGEF1A, LPCAT1, TMEM17, SEC22A, FHIP2B, TRIL, PCNA, PAQR5, WNT7A, P3H2, SPRY2, TDRKH, DPP10, INTS4, WRAP73, MTHFD2L, LRP12, FOS, SLC2A10, DIDO1, ZBTB8A, CNTLN, MAP2K2, MEDAG, RIMS1, NSMF, AEN, PTPN5, TSPEAR, DRD5, PCID2, MRI1, KIF5A, LYNX1, SIPA1L3, TRAF1, ANGPT1, JPT2, KLF10, PLCG2, CIBAR1, ARL2, PWWP2B, WNT11, CORO6, RNF40, KCNAB3, SLFN12L, KCNA6, IFNL3, NCALD, ADGRG5, ASXL2, POTEA, FBXO27, LGR5, ITM2B, PHYHD1, NFIL3, TANC1, ZFYVE9, ZNF177, EFCAB13, OR13G1, NOS3, FAM78A, HPSE, ESRRG, CPAMD8, CFAP45, IRS4, CR1L, DMAC1, C22orf42, USP18, CUEDC1, TCF4, FAM241B, TNFRSF10C, WIPI2, VLDLR, MAP3K20, ARL14EP, ZNF28, FYN, MME, MPPED2, EBLN1, SCML4, ZFHX4, BNC2, NLRP6, EIF1, KDM1A, LONRF2, THSD7A, YBX3, BICRAL, LRRD1, SPINK7, GGT7, PTPRM, ADRA2A, GPR101, KAZALD1, ARID3A, CKS2, CWH43, FLT1, VCAN, RIC1, EBF4, CDC42SE2, LETM1, LENG9, NOVA1, LPAR5, PON1, DNAH11, CCDC61, ATP6V1G1, PACSIN1, KCNK4, CNTN4, SLIT1, AGO2, METRNL, ZNF461, CCND3, F5, DEFB115, TMEM221, CCDC149, KDM2A, CACNA1I, ZNF610, VDR, ZMYND8, NCK2, HDAC4, PTX3, C14orf180, NR4A3, ZNF575, SPRY3, SAMD3, CERS6, VAMP1, NIPAL4, RNF217, ITGA11, TMEM108, ANKRD30B, POU2F1, MFSD2A, NRBP2, FRMD4A, OR4N4, CPT1A, ZNF83, COX6B2, MROH6, ZNF665, FAM3B, FOXP1, PRR15, MLXIP, NAALADL2, EXOC6, RGS6, ZNF518B, SORL1, MFSD2B, GGPS1, PLXDC1, GRB14, SLX9, RNASE12, RPS24, ASMTL, RASSF3, REG4, SLC22A4, GPD2, EMD, PFN3, RRBP1, CRB2, DBX1, FAM131A, LHFPL2, ALX3, GABRB1, CD226, TRIQK, WDR45B, GADD45B, PDE8B, CCDC170, PTGER4, DISP2, BSG, DLX1, DCSTAMP, EEF1G, PPP1R3E, TLE2, TMEM144, DNAJC1, GRTP1, NEURL3, PLEKHA5, GMEB2, GLMN, CFAP300, ZNF483, CTBS, SEMA4D, CD7, TBC1D4, ZNF2, FAAH, RAPGEF5, REM2, TUFM, ANKS1B, COPB2, CHD2, EVI5, OTOS, INAFM1, SCMH1, ADAM11, TSLIG2, IPO8, CDH15, TMCO5A, CPNE9, ENPP7, ADAMTSL5, DHODH, CCDC85A, PRR14, IGSF10, UCP3, C8orf58, TRAPPC9, BTBD3, ST6GAL1, HUNK, ARHGEF10, REEP6, FSTL4, CCNJL, MTHFD2, DKKL1, EHD1, CLEC3B, COX4I2, FAM3C, MICU3, SP3, ALOXE3, NDOR1, UST, CCDC174, KLF3, SH3GL2, AGAP3, KCNB2, PLPP4, RBBP7, TRIM17, SLC22A31, CLDN1, CHST15, RDX, VWA3A, SH2D1A, SARM1, SPAG4, NHS, PARP11, PARD3, LOC124900467, SMN1, AVPR1A, UBAC1, UACA, NACA, HJURP, DLG5, OR4C46, ARHGAP28, IRF2BPL, LGMN, H2AC16, PNMA5, GNG12, PRKAA2, MECOM, ZNF112, FBXW2, TACR2, RMDN3, MANSC1, PGBD2, NBPF15, ZNF416, ASNS, PREX1, STARD8, CYP2E1, NYX, CDH2, RSPH4A, EMILIN2, TESC, ARHGEF3, H4C8, MAGI1, AGTPBP1, PVRIG, ARL4C, CDC25C, RSBN1, SNX21, RELT, TBC1D16, HENMT1, NAP1L2, HRH1, NEUROD2, FBLN1, SRBD1, UBE2K, GCHFR, TMEM156, IFFO2, PTGR3, POLQ, NME8, BEX5, ROR2, AASS, VGLL4, PEX10, SP100, ZNF213, GJA1, TIMP4, SMARCE1, ASPG, GALC, PHYKPL, CYP2R1, CAPZB, MDM4, GNPDA1, LDLRAD3, OSTM1, RGS9, DUOXA2, ADRB1, CTSL, DBNDD1, SLA, CRTAC1, TRIM61, PDGFA, SPINT1, SUN5, CELF2, BAIAP2L1, SHC2, INPP5D, B4GALNT2, H2BC26, HSD11B1, WDFY4, MYO15A, PYDC1, PTCH1, KLHL8, EML1, NTRK3, ZNF121, HECA, FAM117B, IRX5, TMOD1, NACC2, GYPE, AGTRAP, CD109, STAT5B, ADAMTS13, SIM2, IFI6, APBB2, NFIX, ALPK1, IFTAP, GMFG, CMSS1, AIFM2, CST3, KLHL31, RIN2, CXXC5, ACSF2, DAB1, PTCH2, BARHL2, PIAS1, PPP5C, PHLDA3, CRIP2, MPP7, EVA1A, CFD, GPR15LG, LHX8, HDAC7, NRXN2, FGF9, ACTB, MITF, PTK2, LSR, UBE2S, PTGIR, SCN9A, EPDR1, TIPE3, BUB1B, SOX11, ST6GALNAC3, PDE3A, LYPD5, DNAJC5B, FNBP1L, HNRNPH1, DMD, LUC7L3, LRFN1, SFRP4, MLST8, SCARF2, ZNF624, GSTO2, FGFBP2, GPRASP1, LAIR1, MAPRE3, ASH2L, PHLDB1, PLK5, PIP5KL1, PIP5K1B, DIPK1B, RPL9, AFAP1L1, PRSS22, DCTN3, DIRAS2, FGG, TIMP3, KIAA0040, RIC3, HMOX2, CCNB1, TAT, CFAP69, IKZF5, RPS3, TCEA3, LACTB2, ZNF502, COL27A1, RPN1, MMD2, DNMT3A, TMEM106B, ARRB2, GPR3, RTN4RL1, HTR4, CELF6, SH3RF1, SLC18A2, XRCC1, EPHA3, FCHO1, PRXL2B, METTL16, NT5E, SP140, TTLL9, GMNC, ACP7, SMPD3, RNF122, SOX4, NDST3, ZPBP, ALDH1A3, ITPRIP, NAV1, SP140L, GNG11, PPARG, CUTA, IGFBP7, KCTD1, FRMD4B, TMEM272, FOXN4, GPR39, CEP290, RGS20, BARX2, TRAF2, ZSCAN18, GRM2, CHST11, FSTL1, ZNF660, PTGS2, SLURP1, MARCHF4, CDX2, VCP, KIF21A, NRTN, BHLHA9, ESYT2, FARP2, HSPB8, SETBP1, MLF1, CLEC4G, RGS12, ACIN1, EPPK1, DENND3, RRN3, RGS10, BARX1, PLXNA1, CBR4, ENDOD1, CCDC63, TP53TG5, FSBP, PELO, BRSK2, SGSM1, PAWR, BMERB1, TMEM62, CALML3, MYH9, CRYL1, HEXB, SLC9A2, C1QL4, CRABP2, USP8, DPYSL5, KIT, CYP26B1, ANXA2R, RPA3, HBEGF, EGLN3, TMEM242, SOCS3, CETN3, IRX4, DCAKD, ARID5A, SART1, S100A4, EN1, RPTN, RPL34, B3GNT6, TULP2, BDH1, CKLF-CMTM1, CDK5R1, LIAT1, TFPI, MAP4K4, STK32C, ZNF616, ATP8B2, DLX4, ANKRD34B, CYRIB, NLRC5, NR5A2, APRT, CLINT1, RAD54B, PLB1, PIANP, SLC2A4RG, SOX6, WFDC2, RPL36A, HTR6, SPRY1, LAMB1, ZNF284, CD164L2, SH3BP4, SNRPB, RYR3, SESTD1, SLC12A6, NOTCH3, SOX5, DMRT2, NPNT, PDE4D, ARFGAP1, CDH22, STK33, CFAP97, PARK7, CYGB, NHERF2, DGKZ, RSPH14, SPP2, GBP5, CEP135, FMN1, RPS19BP1, LY86, PIK3R6, ZNF667, DNAJC6, ABCB9, RPS6KA5, AR, ASAP2, FGF11, COL13A1, ECHDC3, NHLH2, ZNF721, ABCA7, LEFTY2, TUSC1, GABBR1, JAK3, CACNA2D4, OBP2B, RIN1, SUCLA2, PAX8, MFGE8, SYNE2, NHSL3, MTSS2, PEPD, HCRTR1, CSRP2, MAN1C1, CLMP, CRIP1, CDADC1, WDR46, CORO1C, TONSL, FREM3, MET, TNFAIP8, ZNF730, WDR11, HSD17B14, ETV1, SLC7A7, TMEM214, FAM53A, PIK3C2B, AQP12A, PTCRA, PLS3, CRB3, FAM117A, NFATC1, TMEM9, TPCN1, HSPB1, ZNF790, GTSF1L, MMP2, DPYSL4, BAIAP2, GJD4, ZNF84, TOX2, CRYBG2, SCAMP4, GALNT14, NR3C2, TTYH1, KIF7, SDC3, TBX15, CHRNA3, CFAP20, SELENOP, ARID5B, CATIP, RFX4, LRRN2, GLB1L2, CDK13, TRIM58, HES6, LRRC2, ZNF229, GOLIM4, SLC47A2, LFNG, EXT1, GPR68, ADRB2, SLC38A4, SPATA24, SP5, RRP8, GAL, FTCD, CYP4F2, RANBP3, NDRG4, ADORA2A, C12orf57, GP5, GNL3L, IQCJ-SCHIP1, ANXA3, UPK1B, MTR, TSPAN13, DEPDC1B, TSC22D3, PLA2R1, TALDO1, KCNA2, TPGS1, JAG2, C4orf36, LCP2, ZNF782, HEYL, FGF14, ZNF846, MMUT, ALKBH5, CES3, YBX2, RASSF8, PGCKA1, GATA4, CD55, CTLA4, LAMA1, ZCCHC12, LIMS2, FBRSL1, CARD8, FRG1, PPP4R4, FOXD2, CYTIP, GRAP2, RAB31, LRRC25, GJA10, ARRDC2, HSPA6, MCOLN2, CAMK1, SPTBN4, ETNK2, CRBN, CABIN1, BIN3, ST3GAL1, SLC44A1, PTP4A1, MUC4, GTPBP4, TRIP10, CHRM4, TBC1D9, CCDC110, ZNF565, RPL35A, DEUP1, MT1F, GGACT, UQCR11, NPRL3, NEGR1, PCDH9, ADAM23, TPX2, CHRDL1, CTNNA3, SYT7, PTK7, PCDH12, GJA3, TFPI2, NEFM, TGFBR3, SEMA3C, MAP3K4, SEPHS1, ZNF891, COA6, PLEKHG1, LDHB, GIMAP7, CDH4, SPATA18, TNFRSF10A, ZNF701, ASB2, CLSTN2, NOC4L, HSPA1L, DENND5B, MDFI, IL6ST, STAT5A, GGN, IGF2BP3, CRELD1, ZNF729, TEAD2, PLK2, SLC16A7, GAPDH, AMOTL2, URB1, OSBPL7, RGMA, FGFR2, ST18, ZNF135, HLCS, LHX5, SEMA3B, HK1, FGFRL1, UBA3, HNF4G, BTRC, MYOM2, PPM1L, TCF7, HECTD4, RAB2A, KLF11, PIK3R1, DPPA4, ZNF716, ANGEL1, CD44, TRAM1L1, PAPSS2, LRIF1, MAP1A, OSBP2, AIF1L, SLC4A4, BCL2A1, CCM2, PML, ZNF541, TNNI2, GPR171, MMP9, MTSS1, ANK3, CAST, TMEM126A, ZNF649, EXD3, CHSY3, RNF8, DHX32, ARID1B, ARHGAP31, DCLK3, PCSK1N, CASZ1, RAB40A, NEFL, DACH1, IRF8, ADRA1B, RGL1, INPP5A, SEPTIN9, CTDSP2, SPMIP8, PCMT1, ARRDC4, QRFPR, IRF1, BTC, ZNF253, STAU1, MAST4, ARHGEF18, SMKR1, GPR148, STAP1, GNA15, VAV2, DYNLT5, AXIN2, AP3B2, CHRM1, ROCK1, KMT5C, BMP2, AGRN, EOMES, ELAPOR1, TMEFF1, PPP1R1C, SERPINE2, DNAH14, BRIX1, LMO4, COL6A1, RPL8, HSPB7, GP9, EMILIN3, COL5A1, SLC25A3, ZNF487, RHOBTB1, WAPL, MGAT3, ZNF699, VASH2, PTPN13, ARMC5, HMGB1, WWC1, GPX5, GFRA1, PRDM16, TRIM43, SPMIP4, NUDT19, EVI5L, GBX2, CPVL, SLC8A1, IL1R1, SPECC1, RADX, IFI44, CCDC183, LPCAT2, RPL11, ZNF678, ZFAT, RAB6B, MUC12, LYL1, TP73, LNX2, CASP2, RNF213, SLC39A4, DHX58, KCNC2, TNFRSF9, PLD6, SLC25A17, ZNF420, S100Z, IRF2BP2, TLX2, B4GALT6, S100P, NOSIP, CABCOCO1, PAX5, CCDC33, MYMK, ZFP14, SPOCK3, YJU2B, PLEKHH2, INTU, SYTL2, SGO2, RPP40, ICA1, TMED5, SSPN, PRXL2C, NAALADL1, SPATA13, KLF9, CLEC18A, VRK1, LGALS1, USP32, HFM1, CFAP44, AMPH, COL1A1, IER5L, ZMIZ1, GPM6A, PDE4A, ZC3H12D, ACTG1, ZC3H11A, ITK, TMUB2, SYCP1, CXCR4, PIK3R3, CALCRL, DUSP4, LPIN1, SYK, RAP1GAP2, SCN7A, CPEB4, GARNL3, SLC38A6, DAND5, ST3GAL6, PDLIM4, ZNF564, HS3ST3A1, CHMP3, MYO10, GGT1, GRIN2C, OSBPL5, IFNL2, CIZ1, VGLL3, LTBP4, SIK1, TMPRSS2, CACHD1, WNT10A, TET2, ZNF7, UBAC2, SEMA6A, RPS6KA2, ERCC1, ZNF418, CFAP144, CCR10, MEIS3, PDE10A, NDC80, LASP1NB, E2F7, CNST, RADIL, GATAD2A, PDE6G, GPC6, PDE9A, NIPA1, LARGE1, DNA2, CCNA2, RPL24, NFIA, PIK3IP1, LY9, GALNT18, CALN1, DGKD, LDHD, KBTBD12, CTC1, MRC2, AP2A1, CHRNB4, CTDP1, SLC1A6, GPR157, PDIA4, EBF3, LEF1, PILRB, RPL12, ZSWIM2, C10orf67, GP6, CREB5, LYPD6B, NKX2-3, SSH3, ANKRD30BL, KCNMB1, TBX18, SON, BICC1, FERMT1, FOXK2, PLAAT2, GATA3, HELLS, PCBP3, DCAF4, SMAP2, NDN, LRRK2, TUSC3, NRG1, DSG2, GATD3, RAB38, JAKMIP2, FOXK1, EDC3, CARTPT, SYNGAP1, VPS53, ETS1, CLIC3, PLET1, PTPRF, CDC14B, POU3F3, TMEM174, PTMA, TACC2, TIAM1, MIA3, PACS2, SLC16A9, COIL, CENPC, CNTNAP1, SLC16A11, VWCE, NPBWR2, DOCK5, PPP4R3A, KIF2C, DCAF15, PCDH17, TACC1, SLC7A4, SLC7A11, PDCD5, TMPRSS6, MNAT1, TSC22D1, ZNF521, SYNDIG1, NOL4L, ABTB2, TMEM132E, KCNJ8, ZNF540, DEPDC1, PEX5L, DHPS, DAB2IP, TPO, PLXND1, CASTOR1, TRMO, TSPO, NTN1, TOB1, SRSF10, ADD2, HNRNPD, NECTIN2, EFNB1, PKIB, UNC119, PTPRK, SULT1E1, SMURF1, VWA5B1, TTI1, CALML4, ZNF248, E2F3, ZNF8, ANKRD65, KIAA1328, NBEA, PXDN, ARTN, STOX2, PLAC9, SLC1A3, EEF1AKMT1, TIMM10, PLSCR4, ZBTB43, DDIT3, ACTL9, PSMA8, AKR1E2, ARHGEF4, NKX6-2, RAB36, EPS8L2, ZNF468, SYT3, PLCXD1, CA6, GAR1, CEACAM21, ANKRD55, PIK3AP1, ANKS1A, B3GALNT1, GPSM3, ZNF718, MAP2K6, ZNF557, CSGALNACT1, IKZF2, SHISA7, LRRC73, SYTL1, RCBTB2, CCN6, PAX3, CCDC50, SLFN11, TNFSF10, ANKRD53, EXOSC2, MBNL1, LTA4H, ABCD1, ODC1, IL9R, GSE1, CRYBA2, POU4F2, PRPF38B, TGOLN2, F3, FOXP4, MAD1L1, ECE1, CREBBP, YJU2, FZD1, FTSJ1, SRXN1, BICD2, ARHGAP1, SPIN4, TAL1, TXNRD2, MYL7, TEX44, DEFB109B, CIRBP, NAPSA, NDUFV3, BICDL2, TENT5C, CDC42BPB, ABR, TTLL12, ANKRD11, C14orf93, TMEM42, EEF2K, ZFP36, TMEM92, SLC46A1, PTPN4, C1R, IGFBP3, THNSL1, PLPP2, CCL25, FNBP1, HPGD, MYORG, CNKSR3, UNKL, CYC1, RPS7, CCDC88C, VGF, LDLRAP1, LARP1, PROSER2, COL12A1, ARHGAP45, SATB2, CHD9, PRDM12, ITGB2, ENPP6, FBN2, PPOX, TMEM278, GUCY1B1, TMEM45B, SLC47A1, SELENOV, FKBP5, ZNF444, LMNA, GUCY1A1, VIPR2, MADCAM1, CDC27, EXOC3L4, GLRB, SULT1A1, NPR3, DDIT4, LRP1, SEC14L1, PTGFRN, SLC38A11, ZNF14, PRAG1, RGL4, HNRNPC, CALCA, PIEZO1, MEOX1, MYO1D, MT1M, NDUFV2, CREB3, NLK, SLC25A4, FAM110C, INSIG1, SIX2, GLS2, ISYNA1, ATP6AP2, ATP2B3, ADAM8, ERG, SFXN5, IL2RA, RNASE6, BCL11A, GPR135, ADAP2, LMTK3, SUMO3, PELI2, CD1D, CCDC184, RPL36, SLC35E1, ZC3HAV1, DRC4, MED25, RHOF, RBBP4, ZDHHC19, GSG1, PLEKHB1, COL1A2, GUCY2D, RNF175, FAM168A, PRR29, C19orf18, OR1F1, RFPL2, VANGL1, SLC7A3, ZNF875, FOXF2, EGFL6, CYB561, GMPPA, TMEM74, SLC45A1, CERK, CCKBR, OTUB1, RAB11FIP5, GAS7, PRKCH, TLR10, RAB32, COQ8A, ABCB7, LPAR1, EPHX3, FCRLB, ZNF462, NDUFS6, EEIG1, PPM1G, FAT3, TNXB, PPFIA3, HID1, PHF19, NLGN4X, RNF167, KDM2B, CEP97, HES1, MCHR1, SMAD1, RCAN3, MRGPRF, CLDN10, SOX17, C14orf132, TNFRSF21, SLIT2, GPRIN2, CYP51A1, ZNF605, DLG3, ZNF211, TSHZ2, PIEZO2, ROBO1, WNT5A, ERRFI1, PLEKHG3, CBR3, SEC31B, MVP, SPAG6, NFYB, USP36, SDC2, PRR36, NBPF10, PTPRJ, GALNT3, IRX3, NME9, CMYA5, FADS3, ADCY9, TMEM18, C9orf40, MYCBP2, CBX2, FANCM, UBE3C, IGLL5, TMEM178B, MYBL2, TACR1, ZNF273, MYEOV, CHST12, LGI4, C1orf21, ASIC4, TEX9, ADGB, PLK1, SIX1, ZNF808, C2orf72, RMI2, PABPC1, ADAMTS19, GDF6, CLIC5, JAKMIP3, TBX4, HOOK1, ATXN1L, SEPTIN10, CHIT1, CD34, CALCOCO1, PLA2G4A, FAM184A, PRRT1, CRLF2, MICOS10, HLA-G, DCAF7, UBXN4, GTF3C6, YBEY, BTN3A2, ZNF706, SLC30A3, PRDM7, PINLYP, PTPRD, DNASE2, C19orf38, MRPL54, ZFHX3, FBXO16, SOAT2, HMGCL, PPM1K, FAM76A, APOL2, MGA, CXCL3, EPHB4, HDDC2, PKDCC, FNDC3A, RIPOR2, TNS2, HLA-B, CEBPA, BBC3, MAF, ZCCHC8, TEX13C, HSPA2, SPPL2B, POM121L2, ECI2, ZNF608, SMAD5, IER2, SYTL3, PIK3R4, MESP1, ZIM2, ZNF577, PNMT, S1PR1, HPCAL4, NUAK2, OSM, BUB1, TENT5B, N4BP3, RNF150, AKR1C3, RNF157, RAD21L1, KIF5C, RHOBTB3, DBT, VGLL2, MRFAP1, GRIK4, NSD1, ONECUT2, ZNF17, LENG1, CSPP1, RABEPK, MIB2, LHX9, FOXE1, TAFA1, PLEKHG2, PRSS33, DBH, GSTCD, SHISA4, CELSR3, B3GNT3, ST3GAL4, PPP2R2B, KISS1, SRRM3, BEND4, GRIN2D, CACNB2, PPIC, GZMA, LBX1, KCNQ1, ZBTB7C, DENND2C, LMAN2, CHURC1, TADA1, RUNX2, ABCG2, DPYS, TMED10, PTPRG, CNOT1, FKBP11, LMNTD2, ABCG1, TMEM121B, RHEB, NDUFC2-KCTD14, PPP2R5C, CTSW, PODN, ZNF234, ADCK1, HASPIN, BLOC1S5, ZNF141, KIRREL1, TIMP2, PITPNC1, ZNF23, SULF1, CELF5, TBC1D1, ATP8A2, TMEM250, SAMD4A, SLC9A1, ADORA3, NEK6, RAB6C, CAMKK1, TRIB1, PTPRB, FEV, EDIL3, SMOX, RAI2, NSD3, KCNK12, RNF220, CBX8, RAPGEF4, PSMG2, HIC1, ZSCAN10, KRT19, PPIL1, HDAC9, KCNT2, FTO, TTC34, GPR174, COQ2, PNPLA6, KCNIP2, NKX2-2, TRPC1, COBL, PGK1, DRD1, TTC24, RPL27, TNFRSF18, NEMP1, TC2N, ALOX12B, RAMP1, CAMK2N1, MIIP, TMCC2, FAM171B, ARAP3, ZNF48, ITGA5, FBLN7, MTHFR, BORCS6, SOCS6, CRLF3, SGIP1, EVL, OXT, ZFPM2, KLF13, KHSRP, SNX5, RASSF6, BEST1, AKAP12, LLPH, DLG2, NKX6-3, MMP16, PRKAR1B, DLEC1, FANCC, RPL35, TBCEL, ZFP69, UQCC4, TRIP6, H1-10, MIER1, MARVELD3, ZNF350, STK10, KLF2, LTBP1, ITPA, ANKH, HSPBAP1, HAUS7, SH2D3C, MKI67, PKP1, ZNF773, ZNF574, OPLAH, ARHGEF19, ZNRF1, TSPAN11, CD99, NECAP2, DNAJB1, CIB1, QPCTL, CNR2, ZBTB16, TRIM14, VSTM4, ARPP21, UBXN10, XRCC5, SCRN1, DUSP23, CHMP7, RPL13, HMGA2, AMPD3, GSX2, AADAT, NEIL3, TIMP1, KDM8, GRID2IP, CD84, ARHGAP42, COL2A1, ZNRF3, COL24A1, CD40LG, GCNT4, KIAA0513, SLITRK5, FBXO5, LAMA4, SLC4A5, GABRB2, GAREM1, ADAMTS17, DAD1, PRPSAP1, SFTPD, GOLT1A, CNOT6L, AUTS2, YY1, MPP2, ZC3H12C, HDAC5, FAM229B, B4GALNT4, RNF44, MBIP, PPP1R3G, WT1, GCGR, WTIP, HLA-E, KLF4, ZNF853, CACNA1H, SLC13A5, ENOX1, POTEG, METTL24, SULF2, PRDM14, HTRA1, GTPBP8, PLCB3, COA7, FCHSD1, TPM4, RHOB, FAR2, SLC35G1, H2AC25, DPY19L2, PPP2R3B, ZNF92, BOC, P2RY1, GTF3A, HORMAD2, TTBK1, MEIS1, IGFBP2, EPOR, IL18BP, RGS3, MPZL1, RD3, FAM24B, NAT2, LCN10, ATP5PF, PLXNA4, FGF20, PLLP, OTX1, PLXDC2, ZNF470, DKK2, ZBTB20, GNA14, NT5C1A, GPR146, DCDC2, ZNF274, KCNC3, AP1M1, HMCN1, ZNF717, HNRNPUL1, TTLL10, GDF7, TSTD2, LIFR, IGSF9B, NOPCHAP1, PEBP1, TUBA3E, ARHGEF25, FAT1, PYGB, LEPROTL1, SRF, SYT1, PGPEP1L, ENPP5, PTPRU, DUSP10, TSSK6, ZNF267, TMEM131L, ZNF850, TPT1, NFASC, MYCN, CD40, FHL2, SV2C, NPAS1, ALG6, RSAD1, STAT1, ZNF311, LONRF3, SARAF, ARPC4, NEURL1B, ATG5, BANK1, DLEU7, NEK2, KCTD18, NRN1, FRZB, ZNF569, SELENOM, HSPBP1, ALLC, HELT, MCAM, NOTO, MAMDC2, RASSF1, SNORC, ELFN1, CCNO, SMIM1, KCNS3, GALR2, FAAP20, GNAI1, TIAM2, MAL, FRY, ILRUN, PMF1, PTPRO, ADSS2, RMP64, WASF2, RBMS3, RPTOR, LINS1, HDAC1, PLXNA2, BCR, ZNF71, HOOK3, SKI, EPHA7, GPBP1, THBS1, RESF1, GPR132, IL7R, ALKAL2, SH2D6, SH3PXD2A, RTL8B, HTATIP2, SIGLEC15, ADGRE2, PKM, CYTL1, MARCHF6, ALX1, ZNF429, CLIP3, PLCB1, MRPL45, QTMAN, BUD13, TPTE, THRA
